Paper: PMC13737301
Source: Rummagene, which extracts columns of genes from supplementary tables. Genes are given as human symbols even where the study used another organism, and not in the table's order.

Column: 18_2026_6334_MOESM1_ESM.pdf-0-Gene_ID
Genes (6): CCL2, CXCL12, CXCL13, GAPDH, HMGB1, IL6

Column: 18_2026_6334_MOESM1_ESM.pdf-1-Antibody
Genes (9): CD19, CD4, CD44, CD69, CD8A, ICAM1, ITGB1, PECAM1, SELL
